Paper: PMC5842258
Gene lists read by software from the paper's tables and supplementary files (Rummagene). Names were converted to human gene symbols, whatever the organism studied; row order is not kept.

Column: 11032_2018_781_MOESM2_ESM.xls-Sheet1-Unnamed_8
Caption: were assembled using publicly available ESTs. Using a high-density linkage map (Bancroft et al. **2**)  (XLS 23241 kb)
Genes (7): C2, C3, C4A, C5, C6, C7, C9
